Paper: PMC12142999
Source: Rummagene, which extracts columns of genes from supplementary tables. Genes are given as human symbols even where the study used another organism, and not in the table's order.

Column: 40001_2025_Article_2735.nxml-Table_1-Protein_name
Genes (9): ALKBH1, ALKBH2, ALKBH3, ALKBH4, ALKBH5, ALKBH6, ALKBH7, ALKBH8, FTO
